Paper: PMC3991635
Source: Rummagene, which extracts columns of genes from supplementary tables. Genes are given as human symbols even where the study used another organism, and not in the table's order.

Column: pone.0094349.pdf-3-Unnamed_2
Genes (7): UBA1, CNGA1, CDK5R2, ANAPC5, ATR, KPNA2, DDX11

Column: pone.0094349.pdf-5-Unnamed_2
Genes (6): ANAPC4, CDKN1B, ANAPC2, RB1, ANAPC5, CUL4A

Column: pone.0094349.s001.doc-1-Symbol
Caption: Database for Annotation, Visualization, and Integrated Discovery (DAVID) version 6.7, 2013 (http://david.abcc.ncifcrf.gov/ [43], [44], (**Table S1 in File S1**)  Supporting tables. Table S1. Functional classification by cell cycle phase (using DAVID version 6.7, 2013 (http://david.abcc.ncifcrf.gov/)) of the 62/112 transcripts obtained with the Oligo GEArray Human cell cycle Microarray. 40/112 transcripts were not classified in this table. Table S2. Baseline gene expression profile in human corneal endothelial cells in vivo. Highlighted in gray: transcripts that remained absent in all six experimental conditions.(DOC)  Click here for additional data file
Genes (110): CCNT1, RBL2, CUL5, CDK2, BRCA1, CUL1, CCNE1, ATM, BCL2, CCNG1, DIRAS3, CUL2, CCNE2, HERC5, CDK5RAP3, CUL3, BIRC5, CDC16, E2F4, ANAPC5, CDC25A, E2F2, MCM3, NBN, CCNG2, RAD51, ABL1, CCNB1, ATR, E2F6, CHEK1, CCND1, CDC6, CHEK2, CDC45, BRCA2, KPNA2, CDK6, MNAT1, MCM7, GADD45A, CDK5R1, CCNB2, CCNH, CDKN1B, KNTC1, UBA1, CDKN2B, CDC34, ANAPC2, MCM6, CDK8, CDC7, RBBP8, RBL1, TFDP2, RAD17, RAD9A, MRE11, HUS1, CCNT2, MAD2L2, RB1, CDKN2A, TFDP1, MCM2, ANAPC4, CCND2, GTF2H1, MAD2L1, TP53, MKI67, E2F5, CDKN1C, CCNA1, GTSE1, RAD1, CDK7, CDKN3, CCNF, CDKN2C, CKS1B, CDC20, E2F3, E2F1, BCCIP, PCNA, RAD50, MCM5, CKS2, DNM2, CDKN2D, DDX11, SUMO1, RPA3, CDC37, PKMYT1, SKP2, CCNA2, BAX, CDK4, CUL4A, CCND3, SERTAD1, CDK5RAP1, CDKN1A, CDK5R2, MCM4, CDC25C, CCNC
